Paper: PMC12222853
Source: Rummagene, which extracts columns of genes from supplementary tables. Genes are given as human symbols even where the study used another organism, and not in the table's order.

Column: 41598_2025_Article_5379.nxml-Table_2-Name
Genes (20): AKT1, BCL2, CASP3, CCL2, EGFR, ESR1, FOS, HIF1A, IL1B, IL6, JUN, MAPK3, MMP9, MYC, PPARG, PTEN, PTGS2, TGFB1, TNF, TP53
